Source: Rummagene, which extracts columns of genes from supplementary tables. Genes are given as human symbols even where the study used another organism, and not in the table's order.

Genes (39): ACAT2, CAV1, CBL, CBX4, CCL22, CCNB1, CDC42, CDH2, CDKN3, CEP55, CTCF, CXCL13, E2F3, EGLN3, ETS1, FABP7, FN1, FOXP4, HMGA1, HMGXB3, IRF7, LATS2, MAP2K1, MET, MMP14, NOTCH1, NUCB2, PDCD4, PRDX3, SOCS1, SOX12, TAGLN, TIMP3, TRPM3, TXNIP, VEGFC, YAP1, YBX1, ZEB2
Column: fmolb-09-833079.nxml--Gene_Pathway
Caption: The aberrant circRNAs commonly exist in RCC (**Table1**)  Dysregulated circRNAs in renal cell carcinoma (RCC)CDKN3AMPK and PI3K/AKT/mTOR pathwaysJAK1/STAT3 and MEK/ERK signaling pathwaysthe Ras/Raf/MEK/ERK and JAK1/STAT3 signaling pathwaysERK1/2 signaling pathwayFABP7the MAPK/ERK pathwayPI3K/AKT and mTOR pathwaysCEP55ZEB2E2F3ETS1PRDX3IRF7HMGXB3TRPM3MMP14NUCB2c-MetNOTCH1CDH2EGLN3HMGA1CCNB1CBX4FOXP4YBX1CCL22VEGFCSOCS1CAV1MEK1CBLYAP1SOX12TIMP3/CXCL13TAGLNLATS2ACAT2TXNIPE-cadherinPDCD4CDC42FN1CTCF

Paper: PMC8874010
